Paper: PMC9522813
Gene lists read by software from the paper's tables and supplementary files (Rummagene). Names were converted to human gene symbols, whatever the organism studied; row order is not kept.

Column: 12094_2022_Article_2873.nxml--Gen
Caption: intrahepatic, extrahepatic and gallbladder carcinoma of the bile duct are currently being studied (Table **5**)  Drugs under development for the treatment of intrahepatic, extrahepatic and gallbladder carcinoma of the biliary tractEH and gallbladderIDH1IDH2FGFR2NTRKMETPIK3CABRAFBRCA1/2ERBB2TMB
Genes (7): PIK3CA, FGFR2, IDH2, IDH1, MET, ERBB2, BRAF
